Paper: PMC11375894
Gene lists read by software from the paper's tables and supplementary files (Rummagene). Names were converted to human gene symbols, whatever the organism studied; row order is not kept.

Column: 13045_2024_Article_1601.nxml-Table_3-Target
Genes (5): HSP90B1 HSPA1A HSPA5 HSPD1 HSPH1
